Paper: PMC4579349
Gene lists read by software from the paper's tables and supplementary files (Rummagene). Names were converted to human gene symbols, whatever the organism studied; row order is not kept.

Column: supp_29.18.1915_Table_S7.xlsx-Ark1-lookup_of_motif_in_JASPAR_using_TOMTOM
Caption: Supplemental Material
Genes (13): CREB1, CTCF, E2F4, ELF1, ELF5, FOXF2, NHLH1, NRF1, REST, RUNX1, SP2, SPIB, YY1

Column: supp_29.18.1915_Table_S7.xlsx-Ark1-Unnamed_4
Caption: Supplemental Material
Genes (10): E2F3, EGR2, FEV, FLI1, FOS, JUND, RUNX2, SP1, SP2, ZNF263

Column: supp_29.18.1915_Table_S7.xlsx-Ark1-Unnamed_5
Caption: Supplemental Material
Genes (8): E2F4, EGR1, EHF, ELF1, FOSL1, GATA2, SRY, USF2

Column: supp_29.18.1915_Table_S7.xlsx-Ark1-Unnamed_6
Caption: Supplemental Material
Genes (8): E2F6, FOSL2, GATA3, KLF5, SP1, SP2, USF1, USF2

Column: supp_29.18.1915_Table_S7.xlsx-Ark1-Unnamed_7
Caption: Supplemental Material
Genes (6): EGR1, EGR2, FLI1, FOXO3, JUN, YY1

Column: supp_29.18.1915_Table_S7.xlsx-Ark1-Unnamed_9
Caption: Supplemental Material
Genes (5): FOXP1, JUND, KLF5, SP2, USF1

Column: supp_29.18.1915_Table_S9.xlsx-DOWN_MYC_upperQ-Unnamed_0
Caption: Supplemental Material
Genes (23): AGTRAP, BTBD7, CLIC5, DENND1A, FHL1, GALC, GNPNAT1, IQGAP2, IRF1, KLHL7, LRRC1, PCDH7, PCGF2, PIM2, PLXND1, RNPEPL1, SEMA4D, SIRT3, TMEM135, WTAP, ZC3H12C, ZCCHC8, ZFP90

Column: supp_29.18.1915_Table_S9.xlsx-DOWN_SP1_upperQ-Unnamed_0
Caption: Supplemental Material
Genes (23): ARHGAP10, CD34, CPSF6, DCLRE1B, DENND1A, GNPNAT1, HOMER3, HOXA3, IQGAP2, IRF1, KLHDC1, LRRC1, PCDH7, PKN3, PLXND1, RNPEPL1, SEMA4D, SIRT3, SLCO3A1, SNRK, TMEM135, WTAP, ZC3H12C

Column: supp_29.18.1915_Table_S9.xlsx-DOWN_ERG_upperQ-Unnamed_0
Caption: Supplemental Material
Genes (27): ARHGAP10, CLIC5, CPSF6, CSF3R, DENND1A, ERCC3, FCER1G, FOXA3, HOMER3, HOXA3, IQGAP2, IRF1, MAP3K7, PARL, PCDH7, PCGF2, PKN3, PLXND1, PRRG2, RAPGEF3, RDH12, SEMA4D, SIRT3, SLCO3A1, SNRK, TMEM135, WTAP

Column: supp_29.18.1915_Table_S9.xlsx-DOWN_RUNX_upperQ-Unnamed_0
Caption: Supplemental Material
Genes (29): CD38, CD55, CLIC5, CPSF6, DENND1A, DNAJC1, FCER1G, FHL1, GMFG, GNPNAT1, HOXA3, IQGAP2, IRF1, KLHDC1, KLHL7, LRRC1, MRPS18A, PARL, PCDH7, PKN3, PLAG1, RAPGEF3, SEMA4D, SIRT3, SLCO3A1, TMEM135, UPP1, ZC3H12C, ZFP90

Column: supp_29.18.1915_Table_S9.xlsx-DOWN_GATA3_upperQ-Unnamed_0
Caption: Supplemental Material
Genes (38): ALG11, ARHGAP10, BAK1, CCDC125, CD34, CD38, CLIC5, CPSF6, CSF3R, CSPP1, DENND1A, DNAJC1, EGLN3, ERCC3, GALC, GMFG, GNPTAB, HOMER3, HOXA3, IQGAP2, IRF1, KLHDC1, LRRC1, MAP3K7, MYO9A, PARL, PLXND1, PRRG2, RAB2B, RALA, RDH12, SERTAD3, SIRT3, SNRK, TMEM135, TUBG1, UPP1, VPS25

Column: supp_29.18.1915_Table_S9.xlsx-UP_ERG_upperQ-Unnamed_0
Caption: Supplemental Material
Genes (18): ALG3, ARFIP1, BTK, CEBPB, CNR2, CXCL2, E2F8, KCNA3, NAB1, NUTF2, PLOD3, SNAP29, TATDN3, TIMM23, TOMM40, TRAK2, UBLCP1, VGLL4

Column: supp_29.18.1915_Table_S5.xlsx-Table_S3_txt-Unnamed_0
Caption: Supplemental Material
Genes (77): ACTR1A, AGTRAP, ALG11, ARHGAP10, BAK1, BTBD7, CCDC125, CD34, CD38, CD55, CLIC5, CPSF6, CSF3R, CSPP1, CTNS, DCLRE1B, DENND1A, DHX30, DNAJC1, DOHH, DPY19L3, EGLN3, ERCC3, FCER1G, FHL1, FLT3, FOXA3, GALC, GMFG, GNPNAT1, GNPTAB, HOMER3, HOXA3, IQGAP2, IRF1, ITM2C, KAZALD1, KLHDC1, KLHL7, LRRC1, LRRK2, MAP3K7, MKRN2, MON2, MRPS18A, MYO9A, NRGN, PARL, PCDH7, PCGF2, PIM2, PKN3, PLAG1, PLXND1, PRRG2, RAB2B, RAB33B, RAB3GAP1, RALA, RAPGEF3, RDH12, RNPEPL1, SEMA4D, SERTAD3, SIRT3, SLCO3A1, SNRK, STIMATE, TMEM135, TSSC4, TUBG1, UPP1, VPS25, WTAP, ZC3H12C, ZCCHC8, ZFP90
